Paper: PMC4315243
Source: Rummagene, which extracts columns of genes from supplementary tables. Genes are given as human symbols even where the study used another organism, and not in the table's order.

Column: supp_jcb.201405099_JCB_201405099_sm.pdf-0-AKAP
Caption: Supplemental Material
Genes (19): ARHGAP17, ARHGAP29, ARHGAP35, ARHGAP5, ARHGEF1, ARHGEF12, ARHGEF18, ARHGEF2, ARHGEF6, BCAR1, BCAR3, CD44, CDC42EP3, CRKL, LIMA1, MAP2K2, P4HB, PTK2, TRIP10
